Source: Rummagene, which extracts columns of genes from supplementary tables. Genes are given as human symbols even where the study used another organism, and not in the table's order.

Genes (99): FBLN1 CRTAC1 CES1 AAR2 CNN1 ADRA2A CRIP1 PRG4 LAMA2 MYOC MYH11 ABCA8 COL6A3 FBLN5 RAB4A HAPLN3 ASPN ANGPTL5 MATN2 EFEMP1 LTBP2 C1QTNF3 C1S PCOLCE2 SSC5D OLFML1 BGN ACAN F13A1 DPT OLFML2B COL8A2 ABI3BP MAOA LAMC1 HSPA12B MAOB COMP MAMDC2 TNC THBS3 ADH1B ANXA3 DCN NID2 ANGPTL7 COL18A1 SPON1 HSPA2 COL11A1 TPPP3 CHAD MCAM SLC38A5 SRPX2 TMOD1 MMP3 PRELP COL14A1 TNXB SLX9 CFD COL12A1 FMOD PCOLCE THBS4 COL4A2 KERA OLFML3 A2M HAPLN1 C1R AQP1 VCAN MFGE8 COL5A2 SELENOP COL6A1 HVCN1 LAMB2 ALDH1A1 FNDC1 LUM CORO1A CILP2 COL6A2 AEBP1 GPX3 COL15A1 THBS1 CILP CAVIN2 SEPTIN5 SPON2 CPXM2 COL1A2 PODN LAMA5 OGN
Column: mmc2.xlsx-TN_hits_top100-hTCs_TCP

Genes (99): LAMA2 COL5A2 CHAD PRPH DCN THBS4 HLA-DRA SPON1 ASPN SRPX2 CRIP1 HSPA12B COMP MAOA TNXB PDGFRL LAMB2 MYOC MATN2 COL18A1 CRTAC1 PRELP HAPLN3 MAOB MCAM COL11A1 SEPTIN5 RAB4A ACAN TPPP3 COL6A1 MFGE8 LTBP2 COL12A1 C1S SELENOP PCOLCE HAPLN1 SLC38A5 ANXA3 THBS3 OLFML1 PODN AEBP1 COL8A2 MYH11 AAR2 CAVIN2 COL1A2 C1QTNF3 FBLN5 OLFML3 COL6A3 COL6A2 GPX3 A2M CILP CORO1A CNN1 ANGPTL2 MMP3 SORBS2 CFD C1R LUM OLFML2B SLX9 AQP1 MAMDC2 CES1 ANGPTL7 NID2 TMOD1 ABI3BP ALDH1A1 CPXM2 OGN F13A1 CILP2 DPT VCAN FMOD EFEMP1 KERA SERPINB9 ADH1B ANGPTL5 FNDC1 BGN ABCA8 PRG4 SPON2 COL15A1 LAMC1 HSPA2 LMOD1 HVCN1 SSC5D FBLN1
Column: mmc2.xlsx-TN_hits_top100-hTCs_PLLA

Genes (99): ADH1B ANGPTL7 BGN CFD MFGE8 ANGPTL2 MYH11 A2M CPXM2 C1R MMP3 PCOLCE2 CES1 EFEMP1 LAMB2 LUM CHAD DPT TNXB COL14A1 RAB4A ABI3BP CRIP1 LAMA4 THBS4 CA5B ANXA3 MATN2 ANGPTL5 LMOD1 TMOD1 HNMT IGFBP6 CILP2 TPPP3 MCAM GPX3 HSPA12B SPON1 LAMA5 VCAN SRPX2 TMT1A PRELP HLA-DRB1 OLFML3 AQP1 CRABP2 SPON2 ACAN FNDC1 DCN COMP HLA-DRA MYOC LAMA2 F13A1 OLFML2B OLFML1 ABCA8 MAOB KERA FBLN5 MAMDC2 NID2 AAR2 OGN HAPLN3 C1S HVCN1 MAOA SELENOP CD9 ALDH1A1 PGM5 ASPN STEAP4 PODN KLHL22 THBS3 CORO1A FMOD COL6A2 CILP COL18A1 COL15A1 HAPLN1 PRG4 SLX9 SSC5D CAVIN2 PDGFRL SERPINB9 CRTAC1 HSPA2 DTNA COL6A1 SYNPO2 COL6A3
Column: mmc2.xlsx-TN_hits_top100-hTCs_TGFB2

Genes (99): LAMB2 LUM MAOB CORO1A COMP ADRA2A TMOD1 COL18A1 CHAD A2M NID2 SORBS2 HAPLN1 CADM1 ADH1B ASPN COL5A2 OGN OLFML1 MFGE8 MMP3 PODN PRG4 ANXA3 THBS3 CRTAC1 FBLN1 KERA ANGPTL5 COL15A1 SRPX2 FBLN5 VCAN AAR2 LMCD1 COL11A1 LAMA5 ACAN LAMC1 AEBP1 ABI3BP ALDH1A1 SLC38A5 MCAM COL6A3 CAVIN2 LOX RAB4A CPXM2 MATN2 DCN SPON1 CRIP1 GPX3 SLX9 CES1 CA5B CNN1 PGM5 SUSD2 THBS4 COL1A2 MYH11 CFD OLFML2B MYOC COL6A2 EFEMP1 SEPTIN5 LTBP2 AQP1 DPT COL6A1 SELENOP FNDC1 SLC29A1 MXRA5 F13A1 LAMA2 HLA-DRA HAPLN3 ANGPTL7 HSPA12B FMOD MAMDC2 TNXB HSPA2 SPON2 ABCA8 COL8A2 BGN COL12A1 HSPG2 TPPP3 CILP COL4A1 SDC2 PRELP CILP2
Column: mmc2.xlsx-TN_hits_top100-hTCs_MMC

Genes (99): THBS3 DCN LUM PCOLCE2 COL6A2 MFGE8 CPXM2 TNXB SYNPO2 DPT PRELP AQP1 CES1 TMOD1 CILP2 CRYAB CFD ABI3BP ACAN COMP CKB COL14A1 HLA-DRB1 CILP SELENOP HSPA12B ANXA3 MYOC SUSD2 ANGPTL7 CORO1A MCAM ITGA6 OGN ABCA8 ADH1B CRIP1 MATN2 HAPLN3 ANGPTL5 ASPN TPPP3 PODN FBLN1 NID2 GPX3 C1R AAR2 CRTAC1 CD9 PRG4 MAOB RAB4A SPON1 COL12A1 LAMC1 PDGFRL A2M SRPX2 LAMB2 SEPTIN5 FBLN5 KLHL22 LAMA2 TMT1A OLFML2B SERPINB9 MAMDC2 GGT5 VCAN BGN PGM5 KERA CA5B SPON2 CAVIN2 MMP3 CADM1 COL6A3 SLX9 HLA-DRA LAMA5 LMOD1 FMOD OLFML1 C1S THBS4 CHAD HSPA2 F13A1 COL18A1 HNMT ALDH1A1 COL6A1 EFEMP1 LAMA4 COL15A1 HSPG2 MYH11
Column: mmc2.xlsx-TN_hits_top100-hTCs_MMC_TGFB2

Genes (99): SPON1 MCAM COL1A2 SSC5D ABCA8 HAPLN3 OGN LAMA2 FBLN5 COMP SRPX2 A2M RAB4A CAVIN2 HLA-DRA THBS3 DPT MAMDC2 ANGPTL5 VCAN MAOB CFD CILP C1R CD9 FBLN1 COL6A3 HAPLN1 COXFA4L2 AAR2 MAOA GSTT1 MYH11 LAMB2 GGT5 COL14A1 TMOD1 FMOD C1QTNF3 LAMA5 HLA-DRB1 C1S COL15A1 SLX9 CADM1 CPXM2 ASPN DCN CYRIA COL18A1 SLC1A4 COL6A2 LTBP2 SORBS2 CRIP2 THBS4 ADRA2A CORO1A ACAN CRIP1 EFEMP1 COL6A1 COL12A1 BGN GPX3 ANXA3 SUSD2 MATN2 SLC38A5 SELENOP AQP1 MFGE8 ANGPTL7 CHAD PRELP MMP3 FNDC1 ALDH1A1 NID2 KERA PGM5 MYOC COL8A2 PCOLCE TPPP3 SPON2 ABLIM1 OLFML1 LUM TNXB CRTAC1 OLFML3 ABI3BP CILP2 PRG4 F13A1 PCOLCE2 OLFML2B COL11A1
Column: mmc2.xlsx-TN_hits_top100-hDFs_TCP

Genes (99): SORBS2 COL6A1 CADM1 ANGPTL7 MATN2 OLFML2B PDGFRL FMOD COL1A2 C1QTNF3 ALDH1A1 SRPX2 SELENOP MYOC HLA-DRB1 KERA MAMDC2 TNXB ABCA8 COXFA4L2 LAMB2 A2M TNC COL12A1 RAB4A HAPLN3 GSTT1 PCOLCE2 NID2 OLFML3 COL6A3 COMP FNDC1 MCAM MAOB MAOA ABI3BP COL8A2 CRIP1 CD9 MFGE8 ASPN CILP2 FBLN5 VCAN TPPP3 LUM COL15A1 PCOLCE SPON2 SUSD2 SSC5D THBS4 THBS3 SLC38A5 CFD C1R AAR2 PRG4 FBLN1 TMOD1 OGN HAPLN1 SPON1 ABLIM1 ACAN GPX3 HLA-DRA AQP1 PGM5 F13A1 COL11A1 COL14A1 ANGPTL5 OLFML1 SLC1A4 GGT5 CPXM2 CORO1A PRELP MYH11 COL6A2 CHAD LAMA5 CILP SLX9 EFEMP1 DPT DCN COL5A2 MMP3 LAMC1 LTBP2 LAMA2 CRTAC1 BGN AEBP1 ANXA3 C1S
Column: mmc2.xlsx-TN_hits_top100-hDFs_PLLA

Genes (99): CILP GSTT1 SUSD2 SPON1 CADM1 COL6A3 SPON2 STEAP4 SSC5D C1QTNF3 GGT5 MFGE8 THBS3 PCOLCE2 SLX9 MYOC DTNA COL6A1 SLC38A5 FNDC1 MAOB RAB4A ACAN MAMDC2 SELENOP MMP3 COL15A1 COMP ALDH1A1 A2M COL8A2 ABI3BP HAPLN1 HSPA12B LAMB2 CILP2 EFEMP1 CPXM2 TMT1A LUM C1S LAMA2 KLHL22 TMOD1 HAPLN3 SRPX2 CHAD HLA-DRB1 ASPN THBS4 MYH11 AAR2 IGFBP6 F13A1 CA5B GPX3 CAMK1D CORO1A TNXB OLFML2B FMOD MATN2 PRG4 CKB CD9 NID2 ANGPTL5 HLA-DRA LAMC1 ABCA8 PGM5 KERA OGN ANXA3 CRTAC1 ANGPTL7 COL12A1 LAMA5 PRELP PDGFRL CAVIN2 CFD VCAN DCN OLFML3 TPPP3 MAOA CRIP1 AQP1 COL14A1 BGN C1R GPD1L COXFA4L2 COL6A2 DPT ABLIM1 ADH1B OLFML1
Column: mmc2.xlsx-TN_hits_top100-hDFs_TGFB2

Genes (99): COL6A1 TPPP3 MAOB SELENOP OLFML2B CORO1A MMP3 CILP CILP2 COL15A1 BGN ANXA3 AQP1 CFD THBS4 F13A1 VCAN LTBP2 LTBP1 COL11A1 FNDC1 HLA-DRB1 SORBS2 ANGPTL5 CA5B CHAD MYOC COL18A1 AAR2 FMOD PRELP CRIP1 TNC HVCN1 TNXB DCN HAPLN3 OLFML1 COL14A1 THBS3 CAVIN2 LAMA2 RAB4A SUSD2 SDC2 MYH11 CPXM2 GPX3 CYRIA COL6A3 PRG4 COL6A2 MFGE8 SRPX2 HLA-DRA ABI3BP LAMC1 GGT5 EFEMP1 HSPG2 CRTAC1 PGM5 LAMB2 MATN2 A2M COXFA4L2 ABCA8 SSC5D COMP MCAM COL1A2 LAMA5 GSTT1 SLX9 MAOA ACAN COL5A2 NID2 FBLN5 OGN ALDH1A1 COL12A1 B4GALT1 PCOLCE2 LUM ASPN CADM1 ANGPTL7 DPT ABLIM1 HAPLN1 TMOD1 COL8A2 KERA SERPINB9 MAMDC2 SPON2 CD9 FBLN1
Column: mmc2.xlsx-TN_hits_top100-hDFs_MMC

Genes (99): F13A1 DPT SERPINB9 OGN FNDC1 LAMC1 VCAN FBLN1 A2M MATN2 RAB4A LAMB2 H1-2 ABCA8 TMT1A AAR2 OLFML2B COL8A2 MAMDC2 PRELP LTBP1 THBS4 KERA GPD1L THBS3 TMOD1 HSPG2 MAOB HAPLN1 ANXA3 ALDH1A1 DCN CD9 COL14A1 CAVIN2 PGM5 SELENOP ABI3BP MAOA CHAD MYH11 SLX9 FMOD COQ7 CRIP1 EFEMP1 TNXB CPXM2 SDC2 HAPLN3 SLC38A5 CADM1 ADH1B SPON2 COL6A1 AQP1 HLA-DRA COMP HLA-DRB1 PDGFRL COL15A1 GSTT1 CAMK1D SLC29A1 CKB DTNA NID2 SRPX2 BGN MCAM PRG4 COL6A3 ANGPTL5 OLFML1 SLC1A4 SSC5D LAMA4 LUM ASPN SORBS2 LAMA2 COXFA4L2 MFGE8 CRTAC1 MYOC C1R GPX3 CORO1A DIP2C TPPP3 NDUFS4 EMP2 ANGPTL7 STEAP4 CFD MAPRE2 CILP ACAN CILP2
Column: mmc2.xlsx-TN_hits_top100-hDFs_MMC_TGFB2

Genes (132): SLC1A4 RIOK3 GALNT10 HAPLN3 SNAP29 ZNF280D EFR3A SLAIN2 CHD1L LAMA5 PCOLCE2 TOE1 EHMT2 KCMF1 COL16A1 SLC26A2 QSOX1 SYNPO2 GPX3 VARS2 BAIAP2 TNXB APBB1 SGCD NCAM1 PLXNA2 LAMA2 MFGE8 NOP14 THBS4 PRELP ABLIM1 MAPRE3 YIPF3 CRTC2 SLX9 AAAS ABCC3 PODXL COQ7 MAMDC2 SCAF8 CYBA PRG4 IRF2BPL TPPP3 ZHX3 CAVIN2 CIZ1 CRIP2 PLSCR4 SLIT3 IGFBP6 NOL10 STEAP4 PTPRF SLC29A1 CRABP2 CTSF H2AZ1 FST CBLB ITGA6 COXFA4L2 CST3 SGCB IFITM2 RNPC3 GDE1 COL2A1 XAB2 RPRD2 EPHB3 MCL1 KIF2C FGD4 CLSTN1 ISLR FLYWCH2 CHLSN HIP1 PKP4 MCUR1 ANGPTL5 TNRC6A SIPA1L3 AP5Z1 CLEC11A SESN2 HTRA3 DMAP1 ADRA2A COMP MACO1 ZBTB11 CRIP1 SSC5D COL4A2 SETD2 STON1 ACAN MELTF RXRB AQP1 TCF4 SARAF CDH13 ITGA1 LAMB2 TNFAIP2 SELENOK PSTPIP1 OLFML3 COL14A1 OGN PLXNA3 ZNF148 CD9 RRP36 GPRIN1 ANGPTL7 HEATR5B DCHS1 ANXA3 NHS NME4 SRPX NELFCD AMOTL1 TNC DNAJC17 FBXO11
Column: mmc3.xlsx-Supplementary_file_S3_GSEA_hTCs-SYMBOL

Genes (126): SLC1A4 BGN NOP14 INHBA COL15A1 COL12A1 SLAIN2 RPRD2 DOCK9 PLXNA3 TAF7 CDH13 HSPG2 CILP TNC ZNF185 RXRB LAMC1 HIP1 NCAM1 YIPF3 MAMDC2 CNN1 HAPLN3 ANGPTL7 EPHB3 GALNT10 AP5Z1 RIOK3 H2AZ1 PTPRF LRRC15 AQP1 C1QTNF3 SESN2 ANKRD44 COL7A1 HAPLN1 IGFBP7 SORBS2 LIMCH1 EFEMP2 SLC38A5 PTBP3 GAS6 ZNF148 TSC22D2 SIPA1L3 LTBP2 PKP4 COL5A1 ABCC3 DNAJC17 CHLSN SLX9 VCAN SULF1 ANXA3 NHERF2 TAGLN SARAF CCN2 MCL1 COL4A2 CRIP2 ABLIM1 SNAP29 LMCD1 SULF2 MCAM COL16A1 FADS2 SLC29A1 ABI3BP PARVB NOL10 KIF2C MALT1 BAIAP2 EHMT2 ZBTB11 CBLB SEPTIN5 LOXL3 ADRA2A CILP2 WIPF2 COL1A2 COL4A1 AEBP1 LTBP1 CRTC2 CTIF CSRP2 B4GALT1 COL8A2 FLYWCH2 COL5A2 FAM107B PDLIM1 COBLL1 TGFB1I1 PODXL MCUR1 COL11A1 THBS4 PCOLCE LOX IRF2BPL COXFA4L2 TCF4 THBS2 FNDC1 COMP FBLN1 TOE1 STARD13 OGA LOXL4 THBS1 SELENOK MXRA5 SLC26A2 QSOX1 ELN MANBA
Column: mmc4.xlsx-Supplementary_file_S4_GSEA_hTCs-SYMBOL

Genes (139): DCHS1 VCAN SNAP29 B4GALT1 ASPN COL2A1 ASPSCR1 MCL1 INHBA KERA TCF4 ZHX3 GPX3 CRIP2 FLYWCH2 IGFBP6 BAIAP2 THBS2 PCOLCE2 LAMA2 AVL9 MAOA ADRA2A CHAD VARS2 MAPRE3 AP5Z1 OLFML3 RMND5A QSOX1 TNRC6A THBS1 CRTC2 ABI3BP TNC PDGFRL MAMDC2 SIPA1L3 SRPX PRG4 AEBP1 CNN1 CST3 CRKL SELENOK COL14A1 SARAF SPON1 ZBTB11 IRF2BPL RPRD2 RNF31 COXFA4L2 AMOTL1 PCOLCE TSC22D2 MFGE8 OLFML1 CLSTN1 F13A1 CRIP1 PARVB MYOC CLEC11A COMP LAMA4 ISY1 SELENOP HMCN1 MALT1 C1S COL6A1 PCBD2 CFD GPRIN1 ACAN EHMT2 PLEKHM1 HVCN1 TAF7 WIPF2 THBS4 IFITM2 ANGPTL2 HDDC3 FABP3 LOXL4 FST SYNPO2 PRELP C1QTNF5 PAPPA ZNF148 TPPP3 COL12A1 LAMC1 PKP4 CILP TGFB1I1 LUM RABEPK NCAM1 PAMR1 ANGPTL5 CRABP2 A2M APBB1 SPON2 COL8A2 ANGPTL7 PPP1R11 OGN TOE1 MAPRE2 PDLIM1 SCAF8 KIF2C PSTPIP1 SSC5D TNXB SRPX2 MATN2 AAMDC PLXNA3 CPXM2 MYH11 HAPLN3 SLAIN2 COL4A2 SEPHS1 RIOK3 C1QTNF3 C1R SLIT3 CDKN1B KCMF1 LAMB2 CBLB ECM1
Column: mmc5.xlsx-Supplementary_file_S5_GSEA_hTCs-SYMBOL

Genes (183): SIPA1L3 KIF2C PRELP COL11A1 OGA ISY1 COL5A1 SRPX PLEKHM1 COXFA4L2 CNN1 CDH13 PCOLCE LRRC15 HAPLN3 GAS6 TCF4 PRG4 ECM1 NXN PAPPA FAM107B SORBS2 ADRA2A COL1A2 COL4A2 CRIP2 MCUR1 MYOC TGFB1I1 CRKL ABLIM1 CTIF FLYWCH2 ANGPTL2 NHERF2 THBS4 IFITM2 ASPN CLEC11A HSD17B14 AP5Z1 THBS3 PLXNA3 FADS2 AQP1 SLC1A4 SEPTIN5 ANXA3 COL7A1 SSC5D BAIAP2 GALNT10 FBLN1 SLC38A5 THBS2 RIOK3 BGN C1QTNF3 PSTPIP1 ZBTB11 MANBA SEPHS1 THBS1 MAMDC2 DOCK9 LIMCH1 KCMF1 LOX QSOX1 PPP1R11 LUM SARAF COL15A1 DNAJC17 STON1 MCL1 CBLB PKP4 LTBP2 CCN2 COL5A2 GPRIN1 AMOTL1 F13A1 EPHB3 CHAD RRP36 GPX3 ANGPTL7 FNDC1 HVCN1 CDKN1B NCAM1 AVL9 AEBP1 LOXL3 COL8A2 LOXL4 VARS2 CSRP2 KERA WIPF2 MCAM XAB2 CIZ1 A2M PODXL RXRB SNAP29 COL12A1 PDLIM1 SLC29A1 ELN SLIT3 MATN2 NOL10 LMCD1 SELENOK HAPLN1 TAGLN CLSTN1 HIP1 SLAIN2 TOE1 DCHS1 ACAN SLX9 SESN2 SCAF8 OLFML3 TSC22D2 SULF1 CILP OGN PARVB CTSF SELENOP NHS TNC PCOLCE2 SPON1 ASPSCR1 SULF2 PAMR1 COL16A1 TAF7 FIG4 IRF2BPL SLC26A2 PTPRF FST PTBP3 PRKCI ABCC3 HAGH IGFBP7 VCAN CHLSN ZNF148 COL4A1 ISLR RPRD2 HMCN1 B4GALT1 NOP14 MFGE8 EHMT2 CFD STARD13 CILP2 ABI3BP COMP ANKRD44 INHBA RNF31 C1QTNF5 CRTC2 AAR2 ZC3HAV1L LAMA2 MALT1 MYH11
Column: mmc6.xlsx-Supplementary_file_S6_GSEA_hTCs-SYMBOL

Genes (163): TSSC4 MATN2 SRPX QSOX1 FLYWCH2 SCAF8 SYNM SRPX2 ADRA2A SLC1A4 WIPF1 SELENOP AQP1 BAIAP2 DCHS1 ACAN WIPF2 NCAM1 NSFL1C ZNF148 TPPP3 MFGE8 HTRA3 ANGPTL7 KCMF1 LACC1 SYNPO2 SYDE1 LOX SLAIN2 SUSD5 IRF2BPL MYOC AGFG2 CHAD A2M PIKFYVE CFD AMOTL1 FMOD UHRF2 ANLN JUNB AVL9 TCF4 SIPA1L3 SNAP29 NOL10 TCEAL4 NHSL1 CNN1 EHMT2 PSTPIP1 CAVIN2 TNXB KCNMA1 SETD2 CRTC2 APBB1 ASPN CORO1A NUFIP2 CIZ1 MMP3 ZNF280D CILP PPP2R3A HAPLN3 PDLIM5 PRELP GPX3 SMTN KLF16 OGN F13A1 PPP1R11 C2CD2 EFEMP1 MYH11 ZGPAT LIMD1 FNDC1 BGN CIC MAMDC2 EPHA2 COBLL1 NES HMGN4 MCL1 DCN RBM33 MCAM TAF7 KERA ANGPTL5 SORBS2 NELFA PPP1R13L PRG4 MGA CYRIA SESN2 MAPRE3 ARL6IP6 FOXO1 MACO1 TMOD1 FOXO3 OLFML2B TGFB1I1 ZHX3 SUSD2 NCOR1 JCAD ROGDI COXFA4L2 SMAP2 NME4 LAMA5 COMP FST PRR14 UTP14A TSC22D2 LEMD2 CEP41 CRIP1 PRRC2B SARAF CSRP1 RAB4A BAG3 CDKN1B MECP2 LTBP2 COL18A1 PRRC2A RPRD2 CILP2 CDH13 TNRC6A SEPTIN5 PAMR1 HIP1 EIF4ENIF1 ZNF185 MAPRE2 THBS4 SSC5D CRIP2 LSM14A ENDOD1 GPRIN1 ENSA ITGA6 BCL9L CRTAC1 CTIF SLC7A5 PRPH CNN3 ABI3BP
Column: mmc7.xlsx-Supplementary_file_S7_GSEA_hDFs-SYMBOL

Genes (184): LOX CCN2 F13A1 CNN1 CTIF GPX3 FMOD ANGPTL7 SNAP29 ZNF148 SEPTIN5 DCHS1 MAMDC2 RBM33 FBLN1 WIPF1 NES KCMF1 COL1A2 PIKFYVE KERA MGA EIF4ENIF1 NUFIP2 PRPH LEMD2 PRELP GPC4 STARD13 SMTN CIZ1 PRRC2B TSSC4 DPYSL3 SLC1A4 CIC BCL9L ROGDI SESN2 CRIP2 FNDC1 HSPG2 CFD AGFG2 SORBS2 ANGPTL5 COL11A1 TNC FBLN5 SYNM TCEAL4 SULF2 DCN COL12A1 SETD2 ZHX3 ASPN NID2 EPHA2 EHMT2 PCOLCE LTBP2 MACO1 OGN MYLK SARAF SYDE1 MYH11 TCF4 COL7A1 SIPA1L3 ACAN SLAIN2 FOXO1 LIMCH1 COBLL1 ANLN PRRC2A AMOTL1 UTP14A THBS4 HMGN4 COL8A2 ABCC3 CSRP1 NHSL1 FOXO3 JUNB CDKN1B PARVB COL4A2 PPP1R13L GPRIN1 SDC2 MFGE8 NSFL1C JCAD ABLIM1 FST SGCD ITPR1 ELN ARL6IP6 CEP41 BGN PRR14 AVL9 PAMR1 SGCB SELENOP OLFML2B HAPLN1 TNRC6A ASPSCR1 COL5A1 A2M CORO1A UHRF2 CRISPLD2 HIP1 COL18A1 SRPX2 SLC7A5 SCAF8 SELENOK NCOR1 OGA NCAM1 ADRA2A PDLIM5 RPRD2 CHAD CNN3 SERPINI1 TAF7 GDE1 IRF2BPL TSC22D2 MAPRE3 VLDLR MMP3 ANKRD44 MCL1 LSM14A IGFBP7 HAPLN3 COL5A2 PRG4 SRPX SYNPO2 ENSA TMOD1 TGFB1I1 THBS1 BAG3 AQP1 NGEF COXFA4L2 LIMD1 FOXP1 SSC5D CILP COL4A1 C2CD2 ZNF185 KLF16 ITGA1 NELFA CILP2 TPPP3 SUSD5 CRTC2 SNTB1 FLYWCH2 DPT MYOC LOXL3 CYRIA EFEMP1 B4GALT1 MCAM ENPP1 COMP WIPF2
Column: mmc8.xlsx-Supplementary_file_S8_GSEA_hDFs-SYMBOL

Genes (149): THBS1 BCL9L CRTAC1 HMGN4 PRRC2B EIF4ENIF1 MAPRE2 TNXB UTP14A NCAM1 SESN2 FMOD FOXO3 BAG3 PAMR1 TAF7 EHMT2 JUNB C2CD2 MMP3 PRRC2A AMOTL1 COL8A2 PRELP ADH1B CSRP1 JCAD ANGPTL2 KCMF1 PCOLCE SRPX2 WIPF1 KLF16 KCTD12 APBB1 PDLIM5 NUFIP2 CFD ZNF148 SUSD2 OLFML3 GPX3 SYDE1 MYOC PPP2R3A F13A1 COL2A1 ABI3BP ARL6IP6 TSC22D2 AGFG2 TGFB1I1 OGN MACO1 ASPN THBS2 TPPP3 SRPX SULF2 CIC MLH1 CRIP2 KERA CIZ1 MECP2 SLAIN2 NCOR1 CDH13 SLC1A4 PDGFRL CRTC2 SELENOK ZNF185 FLYWCH2 SCAF8 RPRD2 CDKN1B NOL10 PPP1R13L ADRA2A SIPA1L3 PODN ZGPAT PRG4 NELFA LSM14A KCNMA1 TSSC4 IRF2BPL SYNM MYH11 CPXM2 C1R LIMD1 COMP AVL9 MCL1 FST SARAF FNDC1 ANGPTL7 CHAD ENSA MATN2 THBS4 PIKFYVE CLEC11A SMTN NHSL1 TCF4 GPRIN1 OGA ZHX3 OLFML1 MAPRE3 C1S BGN SSC5D MGA NSFL1C ACAN WIPF2 SPON1 MAMDC2 RBM33 PRR14 NES CILP AAR2 C1QTNF3 TCEAL4 ANLN COXFA4L2 CRKL SELENOP AQP1 QSOX1 SNAP29 FOXO1 DCN ASPSCR1 CRIP1 SEPTIN5 CTIF RAB4A CRISPLD2 ZNF280D SLC7A5 CILP2
Column: mmc9.xlsx-Supplementary_file_S8_GSEA_hDFs-SYMBOL; mmc10.xlsx-Supplementary_file_S9-SYMBOL

Genes (175): MGA RXRB SRPX LAMA5 ARRB1 PRG4 DCHS1 SULF2 MYH11 HAPLN3 OGN C2CD2 SETD2 SUSD5 GGT5 AMOTL1 THBS4 CFD CHAD SMTN SRPX2 B4GALT1 DCN ARL6IP6 PDLIM5 PCOLCE COL8A2 FMOD AQP1 SLAIN2 SELENOP TGFB1I1 ELN COL6A1 UHRF2 LIMCH1 FBLN5 SLC1A1 ITPR1 RPRD2 TSC22D2 SYDE1 NELFCD COL4A1 CDKN1B MCAM WIPF1 COMP C1QTNF3 COBLL1 LTBP2 FLYWCH2 CLEC11A AEBP1 ABLIM1 BAG3 CIZ1 PRRC2B CHLSN TPPP3 SUSD2 THBS3 EFEMP1 SESN2 CSRP1 ENPP1 NGEF SSC5D LSM14A PPP1R11 RBM33 NES THBS2 QSOX1 CRTAC1 IRF2BPL CNN3 COL6A2 COL11A1 SORBS2 NHSL1 CRIP1 THBS1 ACAN CIC PSTPIP1 SLC7A5 PRELP LOXL3 JCAD ABI3BP LIMD1 FNDC1 PODN ZNF148 KCMF1 CRISPLD2 OLFML3 MELTF F13A1 COL18A1 TNC CYRIA SYNM COL5A1 FOXO1 MCL1 KCTD12 CNN1 COL7A1 PRR14 ADRA2A C1S NSFL1C ENSA NCKIPSD NME4 CRTC2 PCOLCE2 FST COXFA4L2 OCIAD2 CRIP2 ANLN NOL10 ANGPTL7 COL1A2 DPT FUCA1 OGA JUNB NUFIP2 EPHA2 TSSC4 TCEAL4 MAPRE3 COL4A2 LEMD2 ZNF185 KLF16 DPYSL3 COL12A1 NELFA PRRC2A LOXL4 MMP3 BCL9L TMOD1 PPP1R13L XAB2 BGN RAB4A MYOC H2AZ1 SNAP29 MAMDC2 CILP2 TCF4 SNTB1 KCNMA1 SZT2 ASPN COL5A2 ZHX3 SEPTIN5 CILP PTBP3 ROGDI CPXM2 SCAF8 PAMR1 KLHL22 KERA CCN2 ZGPAT
Column: mmc11.xlsx-Supplementary_file_S10-SYMBOL

Paper: PMC12747210
